Gene lists read by software from the paper's tables and supplementary files (Rummagene). Names were converted to human gene symbols, whatever the organism studied; row order is not kept.

Genes (99): PDK4, BCAM, PCK2, CPNE5, ROBO1, DHRS7, PIEZO2, CELSR3, MMP17, RAB27A, CUX1, RAB3B, EPS15, WIZ, FAAH, CTNND2, FAM131A, NPHP4, NOTCH3, PRDM15, RTKN, FOXN3, QSER1, SGSM2, PRICKLE1, PTK7, SHB, TAMALIN, SPRED2, TTYH1, RPS6KL1, GPC6, MAGI1, ENO3, PTEN, FBXL14, HMGN3, SEMA6B, NPDC1, SPRY1, UNC5A, MAML3, NHS, NCOR2, LIPE, FAM107A, ARID1B, PLS1, GLI1, POFUT3, VANGL2, LAMB2, TET1, TRIL, AHDC1, PML, ARID1A, DLGAP3, MORN1, NLGN3, FBXO16, EHBP1L1, INTS10, GRIK3, HEPH, MANEAL, BTBD2, IGF1R, ADAMTS10, GPRC5B, WNT5B, RIMS3, SYT7, LRRC1, FZD3, LRFN4, PTPN3, CRISPLD1, MMP11, EVL, CXXC5, CADM1, DTX3, TTC39B, SCAMP1, STC1, RSPO1, CUX2, COL9A3, MCC, TPBG, TDRD3, ENOX2, SLAIN1, SEMA6A, CPT1C, ZMIZ1, USH1C, ZCCHC14
Column: aax9852_Tables_S1_to_S4.xlsx-Table_S2a-Gene_name
Caption: Table S1

Genes (8): FZD3, PTK7, NOTCH3, NPHP4, PRICKLE1, MAML3, VANGL2, GPRC5B
Column: aax9852_Tables_S1_to_S4.xlsx-Table_S2b-Gene_name
Caption: Table S1

Paper: PMC6954057
